Paper: PMC4558158
Source: Rummagene, which extracts columns of genes from supplementary tables. Genes are given as human symbols even where the study used another organism, and not in the table's order.

Column: oncotarget-06-15375-s002.xlsx-Sheet1-Gene_symbol
Caption: reported to be implicated in ectosome biogenesis or identified in ectosomes were manually curated (**Supplementary Table 2**)
Genes (36): FLOT1, FGF2, CXCL8, SELL, GP1BA, PRTN3, CEACAM5, SMPD1, CEACAM8, SELE, SELPLG, MPO, VEGFA, ITGAM, MMP9, ITGA2B, ITGB3, ITGB1, CNR1, CD46, ITGAL, F3, MMP2, CD14, MMP3, MMP14, MAPT, GYPA, VAMP3, IL1B, ARF6, CD59, BSG, ELANE, CR1, MUC1

Column: oncotarget-06-15375-s003.xlsx-Sheet1-Unnamed_0
Caption: in ectosomes and 10K pellet but not identified in exosomes were shortlisted and analysed (**Supplementary Table 3**)
Genes (79): UGDH, MMP2, GANAB, PGM3, RTN4, PLTP, ARHGAP1, ACACA, MCM5, RPL11, TBCD, UBE3A, EIF3K, KHSRP, DNM1L, XPO5, STAT1, DOCK7, ARID1B, RPL18, VIM, RACGAP1, RPS9, TKT, XRCC6, LONP1, GTPBP1, SYNE1, HBA1, KRT18, KIF14, XRCC5, KIF4A, EIF3H, UBE2N, SCFD1, SRP68, PGK2, UNC45A, MACF1, ACACB, NUCLEOLIN, UMPS, ATP6V1B2, RPL9, PRPF19, SMC4, CPNE6, MUC19, LYPLA1, MICAL3, ARPC3, HBA2, ATXN10, SEC23B, PDIA3, LYPLA2, TUBG2, EIF4G1, SMC3, SPTBN2, TPM3, NAMPT, KPNA4, HUWE1, HADHA, NUP188, HDLBP, RANBP6, PSME3, UBR4, COPZ1, ALDH7A1, DHX15, CKAP5, ECPAS, KPNA3, SNRNP200, ADSL

Column: oncotarget-06-15375-s008.xlsx-Sheet1-Gene_Symbol
Caption: [31, 32]. Using exome sequencing, a total of 17,269 INDELs (Supplementary Table 4) and 46,**8**
Genes (144): ZFPM1, GARIN5B, ANKRD7, RIMS2, LY75-CD302, HIRIP3, RIIAD1, CASP7, MEGF6, GIPC3, MYO15B, TRO, ZNF831, FKBP15, DGKB, GEM, ACY3, MAGEB16, ZNF239, GUCY2D, AGBL3, GPR157, ZCCHC12, SYT15, FRS3, BIRC7, RBMS1, CABLES1, ZNRF3, TCF25, RYR3, N4BP2, SLC2A5, TGM4, TCP10L, BANP, OR4F6, CLEC16A, LONRF3, CEACAM21, DDX11, DTL, CALHM3, GBE1, DEFB108B, ANKRD33B, RAD54B, AOAH, BTN2A1, CDKN2AIP, RTCA, HLA-G, NRAP, AQP5, OR11H2, MOGAT3, GPRIN1, CDCP1, ROPN1L, GGT1, SLC25A26, CARHSP1, QSOX2, ITGA7, PKD1L3, AGAP1, PTPN14, UBAP2, SLAMF8, CAVIN3, STIMATE-MUSTN1, HSDL2, GOLGA8B, ANKRD30BL, CCZ1B, FGFRL1, TMEM132C, SIX1, KAT2A, MTUS2, IL40, DSE, ZNF365, ABHD2, ZRANB1, GARNL3, SLC44A2, ZNF428, TPRG1L, GPHA2, MUSTN1, TARS3, PDE4D, UNKL, ZNF506, TOP1MT, ICAM2, ZNF618, ZNF33B, KCNA7, ARNT, MGAT4B, ZNF766, GSDMC, CADPS, COLGALT1, ENTREP2, REEP6, ZNF253, POTEM, SLC12A9, NR2C2, PSORS1C1, ABCA12, FREM1, ZNF324, IQSEC3, BBS9, FLT4, XRN1, KLRC1, PIEZO1, ASPSCR1, CLCN7, KDM4B, TNS1, RIC3, SPMAP2, KRTAP10-6, MIDEAS, SAMM50, TAB3, CALHM6, QNG1, PCDHGB4, SHC2, NCK2, KRT81, IGFN1, IL17RA, SULF2, TMEM37, ZNF485, TSPAN11
